Paper: PMC8302754
Gene lists read by software from the paper's tables and supplementary files (Rummagene). Names were converted to human gene symbols, whatever the organism studied; row order is not kept.

Column: 42003_2021_2368_MOESM6_ESM.xlsx-extracted_gwas_catalog_v1_0-ass-Unnamed_13
Caption: Among the 42 independent loci with rare variants (MAF < 0.0**5**)  Supplementary Data 5
Genes (71): ABCA13, ADRA1D, AK7, ANK3, APLP1, ARHGEF38, ARID3B, ASXL2, BLOC1S5, BLOC1S6, C2CD2, CABP5, CAPRIN1, CCDC33, CDH8, CEMIP2, CFTR, CIC, CLIC5, CMC1, CYP1A1, CYP1A2, DDX18, DHX15, DOK6, DRD3, DTNB, DUSP10, EEF1E1, EHBP1, ENPP5, EOMES, ERF, GAB2, GSTCD, HRK, INTS12, ISLR2, KIF3C, KIRREL2, LMO2, LZTS1, MNDA, MSRB3, NEDD4L, PGM1, POU2F2, PRDM15, RHOBTB1, ROCK1, SALL1, SEMA6D, SEMA7A, SHCBP1L, SLC35B3, SSBP2, SULT2A1, TENT4A, THEMIS, TNS1, TOX3, UBL7, UMODL1, UPP1, WDR11, ZBTB20, ZBTB21, ZNF420, ZNF568, ZNF585A, ZNF80
